Gene lists read by software from the paper's tables and supplementary files (Rummagene). Names were converted to human gene symbols, whatever the organism studied; row order is not kept.

Genes (23): SLC27A5, HELZ2, UMPS, BCL2, DPYD, SLC29A1, FBN2, ASNS, ARID3B, STC2, CXCR1, ERCC1, PTEN, VEGFA, XPA, INMT, E2F1, PIK3CA, JUN, MYOM3, MT-CO2, EGFR, ERBB2
Column: fonc-12-900903.nxml--Ref
Caption: The summary of these protein-based studies on predicting the iCHT response is shown in **Table 2**  Summary of protein-based studies on predicting iCHT responseTCN1p16p53PITX1Notch1LOXL4MAPK10c-Junintegrin alpha-6

Genes (5): LOXL4, MAPK10, PITX1, JUN, TCN1
Column: fonc-12-900903.nxml--Protein

Paper: PMC9299243
